Paper: PMC12695878
Gene lists read by software from the paper's tables and supplementary files (Rummagene). Names were converted to human gene symbols, whatever the organism studied; row order is not kept.

Column: 41467_2025_66022_MOESM1_ESM.pdf-5-CS
Genes (6): LDHA, MDH2, FH, IDH3B, IDH3G, IDH3A

Column: 41467_2025_66022_MOESM1_ESM.pdf-6-OCT4
Genes (9): NKX2-2, INS, CHGA, NKX6-1, PDX1, NEUROG3, SOX17, NANOG, FOXA2

Column: 41467_2025_66022_MOESM1_ESM.pdf-6-GCG
Genes (10): PAX6, NKX2-2, UCN3, GHRL, MAFA, MAFB, SST, INS, NKX6-1, IAPP

Column: 41467_2025_66022_MOESM1_ESM.pdf-7-DNM1L
Genes (8): MFN1, FIS1, GDAP1, MFF, MFN2, STOML2, MTFP1, PHB2

Column: 41467_2025_66022_MOESM4_ESM.xlsx-Figure_6-Transcription_Factor
Genes (18): CREB1, RORA, PRDM16, ESRRA, NELFA, PPARG, KLF15, GLIS2, PITX2, PSMD1, ESRRB, YY1, PPARA, PDX1, MYC, E2F1, SRF, EBF1
